Gene lists read by software from the paper's tables and supplementary files (Rummagene). Names were converted to human gene symbols, whatever the organism studied; row order is not kept.

Genes (500): IL4I1, TLR10, IL18R1, OXGR1, KRT16, FNDC5, CD8A, CCM2L, MYL1, HS3ST2, ZNF460, ARHGAP45, TDRD15, SPATS1, CARD11, KPRP, EFNB1, CHN2, PHYHIP, GVQW3, ANKRD23, GPR174, SNX20, KIF3C, SH2D1A, HAVCR2, FBXW10, ABCB4, SMIM10L2B, MB, PRH2, ABHD1, SPATA32, TNFRSF13C, LONRF2, FHOD3, KLK5, ZNF135, CD6, KRT3, EPHX2, SLC22A14, KRTDAP, PRUNE2, P2RX5, ACTN2, CPA4, TAP1, HSPB8, TMIGD3, SLC25A29, GIMAP2, FBXO36, POLN, ABCC6, ADH1B, GABRB1, ARHGEF33, MTLN, PTGIS, CLSTN2, TMSB4Y, MMP15, ZAP70, LCE2B, MFAP5, SULT1C2, CD84, CCDC28B, ADAMTSL1, NIBAN3, KRT6B, COX6A2, SPRR2F, OR7C1, CRACR2A, SPIB, CXCR3, PHACTR3, KISS1R, MSX2, AKR1C1, PPP1R16B, ZNF208, HYPK, HES5, COL25A1, CD40LG, PLAT, KBTBD8, STAB2, DNER, CHRNA1, NLGN1, GXYLT2, APOC1, MYL3, MMP17, COX20, SLAMF1, TLE6, MYO3A, TNS2, BATF, PPM1N, ZFP92, THAP8, RYR1, TMEM150C, SMPX, SOBP, ADH1C, SYCE1L, CAP1, CAPN14, GTSF1, HSPB7, RAB3B, CBLN1, PTGS1, RNF157, PSG4, CLEC3B, MYL2, NPFFR1, MEI1, FHL1, EOMES, KRT10, TICAM1, S100A12, GAD1, HDDC3, PAMR1, TCIM, CA2, FLNC, RORB, APOE, TCAP, LORICRIN, PI16, CIMAP3, PROC, TTN, TMEM217, OR51E1, MAN2A2, SCN7A, IDO2, SLC7A8, SPINK6, ITGA7, CXCL5, UBE2S, ZNF831, SPRR2E, ITK, FCER2, STRIT1, OSM, HTR2C, SH2B2, MYOZ1, NHLH1, KLKB1, ANKRD1, SIGLEC8, TMEM71, MIA, STAC3, LMOD1, MYL11, PRB1, IGFBP6, TNNT3, MYBPH, NTRK3, SLFN13, PARP15, TRIM72, XIRP2, CRISP3, ERC2, CD28, MYBPC1, MYH2, CEP295NL, CMYA5, CLEC1B, SYNGR3, ICOS, SYT14, PATL2, RNF212, DPF1, SEPTIN3, ULBP2, KLHL40, DOK1, EIF3G, SNX31, ARHGEF6, VCAM1, RORC, FYB2, GPR68, CCDC38, CARMIL2, IL1A, OR1I1, NEB, FGF19, IGSF10, SNX22, CAPS, CDRT4, MT2A, CD247, NBPF10, C10orf71, MYBPC2, CXCL9, TNNC1, PLEKHD1, IRAG2, RBM46, FAM13C, KLK7, FUT6, C7, C2orf15, RASGRP2, CGA, DTX4, PKD1L3, LAG3, FCRL4, HRC, TRPV2, C1QTNF3, TPGS1, KRT75, SLC38A5, LMOD2, GLDC, MYOM3, CFAP47, PTPRQ, KCNB2, FCRL3, SYNPO2L, SCIN, NEFL, ASB5, MSTN, SUPT4H1, TMC8, ENPP4, SLCO2B1, KLHL33, SLCO4C1, PADI2, SV2B, LGI1, LRCH4, SPRR2B, RCE1, EPOP, OR4E2, COL6A1, SLC4A3, TMSB4X, STARD8, ZNF429, XIRP1, SHISA6, MS4A1, SCN2B, SERPINB4, MYO16, PTHLH, MYOM1, KLK10, FAM219B, KCNJ16, PRG4, TSPAN8, CNGB1, ADAMTS16, EN1, DNAH8, CR1, TCERG1L, FAM216B, ACSM3, CNEP1R1, AICDA, PLEKHG7, RGS20, TBC1D10C, LAIR1, NLGN3, CA3, TECRL, TCL1A, IL19, SLC4A10, B3GAT1, KANK3, LMOD3, B4GALNT2, NKG7, SGCA, PMEL, PYGM, CATSPERG, DHRS4L2, SPRR2G, PENK, FCRL1, ZNF540, LILRA4, TDRD10, SCML2, CYP4B1, ENO3, DSG4, TXLNB, ALPK3, ACTA1, PKIA, LILRB4, ILDR2, PLA2G2D, EMB, SMN2, IL22RA2, PSORS1C1, CHGB, H2AC21, TYMS, CD19, LRTM3, QTGAL, HMSD, FCRL2, TNFSF4, MED26, SPRED3, LTB, RRAD, MARCO, ADAMTSL5, CD8B2, ANXA2R, SLC14A1, CLNK, ATP6V0A4, BMPER, CA1, CAMK2B, EDARADD, GLIS1, WDR24, SPRR2D, ST8SIA2, TNNC2, LY86, PHKA2, RBM11, DMBT1, CD4, HDX, SLAMF8, HS3ST4, FCHO1, SLN, PKDCC, CR2, SENP8, NEK10, TRABD2A, CD48, CST7, PRSS36, SFRP4, CYP4F11, FBP1, CDKN2A, FKBP8, SUGCT, CCL19, NLRP7, STAP1, FCRLA, RIPOR2, TTYH1, CYP4X1, TNNT1, H4C11, OSGIN1, LRRC34, NEXN, GNE, N4BP2L1, FMO3, BTLA, BMP3, TNNI1, TRDN, SPMIP4, EBLN2, AR, CRTAM, ADPRHL1, SLFN14, DES, MUC16, OR10H5, FMN2, DSG1, ZNF382, ADM2, CHRDL1, ANXA10, CP, SCML4, EREG, BPIFC, ANKS1B, KIRREL3, B3GALT5, ARVCF, SLC27A5, SIM1, CARD10, PRRG3, KLHL41, SERPINE1, CSRP3, PC, ZNF676, ENPP5, LDB3, TMEM233, TCEAL2, SYT9, NRAP, CD22, PAX5, PDLIM3, LYL1, ZNF69, SYCP2, HLA-DQB1, TTI2, C2CD4C, GAS2, ATP1A2, IL36RN, VSIG8, IL20, S100A7, HCAR1, USH1G, KMO, TNNI2, SYPL2, DPEP2, KLLN, AKR1C2, B4GALNT3, OTOGL, PDZRN4, RBM20, NKX3-1, CWH43, TBX4, CLEC1A, CD5, PLN, CLGN, CASP14, CKMT2, FLRT3, CERKL, TMEM74, BANK1, SLC39A1, CASQ1, SERPINI2, ADGRD2, TTC6, TRAT1, KRT4, VSTM2L, CLECL1, MEIS3, GAPT
Column: MCO2-7-e70582-s001.xlsx-S3-Table_S3_DEG_of_multiple_comparison_at_baseline; MCO2-7-e70582-s001.xlsx-S4-Unnamed_24

Genes (550): OR52P1, EPHX2, LDB3, MYOZ1, CATSPERG, PPIL2, RAB3IL1, MB, GPR39, ADPRHL1, NRG2, GSG1, GALNTL6, MUC5AC, TFF3, DNAH8, C1orf174, TMIGD3, B4GALNT3, PYGM, BPIFB1, EN1, SLC38A5, KCNT1, APOM, SENP8, KLHL41, SLFN14, CLECL1, GIMAP2, SHLD1, GYPB, GDPD2, MPPED2, PI16, PAX5, KIF5C, TMEM74, ADGRE1, STARD8, TCTN2, IFNGR1, ADGRD2, TWIST2, TTI2, RBM11, TCL1A, ENO3, ALDH8A1, OTOGL, GXYLT2, ATP8A1, PPP2R2B, TESMIN, WDR24, ATP1A2, ADAMTS16, HS3ST4, FLNC, CP, ACSM3, CA1, PENK, CPLX4, GPR174, CASP5, PAQR9, SGCA, FCRL2, NIBAN3, THAP9, MYL3, PAEP, CHCHD2, DRC12, TMSB4Y, NEXN, POLN, TRPV2, KANK3, PAPSS2, NBEA, ASB5, GAS6, FCER2, NUP210L, CD5, ADRA2A, NUDT10, P2RX6, ARFGEF3, TDRD9, PPP1R27, CRACR2A, MYBPC2, CA8, MYL2, RYR1, TRAT1, ZNF408, COX6A2, PSPN, CA3, SLC27A5, H2BC9, SCN1B, NEB, KIAA1755, CARD10, ADAMTSL1, TPGS1, GAS2, SPMIP4, HSPB7, SSTR3, SYNPO2L, CD84, ADGRL3, EGFR, PAX7, TAGLN, ATP6V0A4, RGL4, MEGF10, CHN2, ZIC5, ZNF341, HRC, CYP19A1, C2CD4C, EREG, KBTBD8, ALDH3A1, DRP2, RORB, COL6A1, TLR10, TSPAN31, DAAM2, PTPRT, DHH, COL25A1, RAPH1, SLC22A14, HYPK, FUT6, NKG7, TCAP, ZNF726, FNDC5, OR4E2, AKR1C2, MMP7, CTHRC1, SEC16B, TSPYL6, GOLGA8N, TRIM72, IL1R2, PRR36, CHP2, TLE6, MED26, UGT2B7, GLDC, PRRG3, PEX12, TPM2, RNFT1, HLA-DQB1, THBS4, ANXA10, SPATA32, NBPF10, SLC17A8, ICOS, SUGCT, IL4I1, SGCZ, ACTN2, ZG16B, IDO1, CD3E, PLCXD2, CDRT4, ST8SIA2, ST8SIA3, SLC25A29, PCDHB1, PDZD7, CKMT2, MAP3K14, ELAPOR1, UBAP1L, NKX3-1, PKDREJ, CCDC142, TRDN, PRR12, ADCYAP1R1, TONSL, SERPINE1, PC, FCRL3, BPIFB2, ZNF460, AQP7, ZDHHC11, DUSP26, RET, MDFI, CAPN14, FBXW10, CXCL3, PMEL, ARVCF, EMB, STX1B, PACSIN1, DMBT1, ARHGEF6, OR51E1, NAT1, LMOD2, HDDC3, MYRF, HES5, SYT14, LRP2, OSGIN1, SLAMF1, SI, POU6F1, COL17A1, CHRDL1, PRB1, RERGL, FCRL4, FLRT3, IGF1, ABRA, SLC39A1, CLGN, B3GALT5, CSRP3, PRG4, FBP1, TBC1D10C, AUNIP, ATP2C2, STAC3, TMEM130, AKR1C1, ZSWIM4, TTN, TEX14, TNNC2, KRT4, MYOZ2, SCN7A, SLAMF8, TNNI1, SNX20, ZNF135, PKD1L3, TPTE2, SHISAL1, PRR15L, CAMK4, CXCL5, CARMIL2, PDE6D, UBASH3A, ANKRD1, IL11, MYL1, SLN, MYOM3, RPL17, MESP1, MOXD1, CCL19, PNMA8A, PARP15, ATRNL1, MYOM1, TBX4, DNAJA4, MYH2, TRMO, IP6K3, CGNL1, GNE, SLFN13, GNPTG, MUC12, ZNF804A, AQP5, HSPB3, NTMT2, TRABD2A, USH1G, OR2T11, LILRA4, ANKS1B, HS3ST2, MGAM, CECR2, CCDC38, SLIT3, GPR68, VCAM1, MYBPH, MYBPC1, GCNT3, ENPP4, OR10AC1, NHLH2, SPMIP1, DPEP2, ANXA2R, TP53I13, CRACDL, CYP4X1, SLC34A2, CD96, UCKL1, DHCR7, PROSER2, ASXL3, EEF1A2, PADI2, SCGB1A1, SYT9, OR2AG1, NNMT, ALPK3, PHYHIP, MTUS2, LMOD1, NKAIN2, TMEM186, LRRC55, SNX22, PTH1R, MAB21L3, LRTM3, SLC13A1, MMRN1, KDM5D, HNF1B, AGR2, CEP295NL, GRB14, CD28, RBM20, VGLL2, BPIFA1, NHLH1, FCRLA, SPTSSB, ORC1, ASPRV1, LY86, PRKCQ, GPR132, NTNG1, FCHO1, HCAR1, CCM2L, VWC2, HAMP, SCML4, CAMK1G, DLG4, SYCP1, NDNF, CNGB1, TNNT3, CD22, C7, KRT74, XIRP1, SYNGR3, UQCRHL, TIPE3, ZSCAN31, MYL11, FABP4, SV2B, EGLN1, TPSB2, ADAMTSL5, KLK10, BMP3, ZNF221, ILDR2, CABP4, PDZRN4, F5, DES, CMYA5, PPP1R1B, CD40LG, SMPX, LENG8, NLGN3, CGA, TTC24, ESR1, LAG3, SYPL2, GOLT1A, YY2, PLEKHS1, PPP1R3A, LRRC39, LMOD3, C1QTNF7, PTPRQ, PSPH, SPIB, TYMS, TMEM217, SNX31, IL18R1, GAPT, TBX15, SH2B2, LYSMD2, SERPINB7, VSTM2A, WNK2, DDIT4L, PDLIM3, FHOD3, MS4A4E, B4GALNT2, ZNF382, GARIN5A, EFNB1, SV2C, TNFSF4, PSG4, HP, SCML2, DPF1, MS4A1, PRH2, GPAT2, CYP4F11, SEPTIN3, XIRP2, RNF157, CAMK2B, SALL4, GLB1L2, SKAP1, CLEC3B, LYL1, MFAP5, GABRP, RAB3B, MARCHF3, RBM46, RNF208, IRAG2, PCOLCE2, SPATS1, PHOX2B, CHRNA1, IGFBP6, FANCD2OS, EOMES, RNF146, WASF3, BEST3, FCAMR, PDK2, C2orf15, MYO18B, C1QTNF3, CFAP65, AARD, LRRC72, FMO3, FAM180A, IRF8, NRAP, CSPG4, SMKR1, SOBP, GRIN3A, NRCAM, DTX4, SMTNL2, ZNF835, THAP8, NEK10, CNTN2, ABHD17A, CD6, CCR8, DNAJC4, FGF19, TECRL, OXGR1, KLKB1, PLEKHG4, FOSB, CHST9, APOE, ADH1B, SPON2, KLHL35, DSG4, FBH1, PHYHIPL, DHRS4L2, LMO3, FCRL1, MMP15, VSIG8, SLC14A1, CFAP47, HPGD, TCIM, FBXL16, SFRP4, OR10H5, N4BP2L1, QTGAL, CRHBP, ACTA1, SLC7A8, SCIN, PHKA2, CDKN2A, GNGT2, SIDT1, MIEF2, TMSB4X, JADE3, BANK1, CES3, MAP6, ZNF763, CASR, KPRP, IDO2
Column: MCO2-7-e70582-s001.xlsx-S3-Unnamed_8

Genes (928): SPIB, B3GAT1, SLC25A15, HSPB2, SGCE, APBB1IP, CD302, RYR1, NOVA1, SLAIN1, CCR7, CYP2E1, UPK1B, NDN, FUT6, ZSCAN2, LGALS9, FGF10, RASGRP2, ARID5A, PRH1, ADM2, MYBPC2, CELSR3, ELOVL4, PITPNC1, ABCB4, HERC3, PRSS36, COL6A1, RYR2, CSF3, IKZF1, SRGAP2C, SYT9, RASSF1, LYL1, ITGAL, ARK2C, KCNJ5, CRISP3, IL1A, IGFBPL1, CHRNA1, DOK1, PGBD5, MEIS3, CHRDL1, NEB, HILPDA, EGLN3, CARM1, CATSPERT, MMP9, C1QA, SLC7A8, SHISA6, SLC2A4, SPRR2E, TNFSF4, ZNF140, SLC27A5, PPP2R2C, CAP1, THSD1, CD19, SUPT4H1, MNS1, TNFRSF4, PAX7, PAMR1, ANKRD23, LY9, IL11RA, H4C11, IL16, RAP1GAP, NCSTN, KRT75, HSPB8, GBP7, CYS1, SSTR2, TSC22D4, MUC22, CD40, S100A7A, CD40LG, SLC28A3, SOX5, LMOD1, SYNGR3, PKDCC, GRIK3, H2AC11, CATSPERB, PCDHGA1, TTN, APOC1, ABCA7, ZNF772, TOX, APCDD1L, H2BC15, ZNF773, ARHGAP44, GIMAP7, TTC21A, FNDC1, HYPK, CD22, C5, SPOCK2, PRR9, CAMK2B, BMP5, LY86, SPRR2B, PTCHD1, TSPAN8, AARSD1, RAC2, IRGQ, NKX3-1, TLR6, ARL16, KLHL15, MAGIX, TCEANC, RNF150, CCL16, RIPOR2, PLCH1, RNF157, TECPR2, SPRR2D, KCNK7, SH2B2, ARHGAP15, LAG3, GRIA4, SLC24A3, L3MBTL4, DPP6, SULT1C2, FCRL3, NCF4, WDR31, CCL19, IL21R, SACK1A, SDSL, ZNF713, LONRF2, GPR171, FAM221A, SPATA13, FHL1, SLC25A43, MYB, LRRC49, PLAC9, IL36G, OSM, BCL2, BOP1, KCNJ16, RCE1, TBC1D10C, LRCH4, SLC10A6, NFKB2, SP140, BIN2, PABPC5, TNFRSF11A, DENND1C, CR2, SPINK6, C11orf65, TMEM178B, TNFRSF13C, DPM2, TSPAN10, LGI2, GPR27, B9D2, COL9A2, DMRTA2, FAT3, TNNT1, RGS13, TNNT3, FAM227A, AK7, HLA-DPA1, MOV10L1, HSPB7, ALDH1A1, KCNMB1, RHOB, CD37, PAK3, ABI3BP, CD48, COX6A2, FCER1G, GLIS1, ENPP4, KRT14, KIAA1328, PSORS1C1, STX11, PIK3CG, SLCO2B1, KRTDAP, ST3GAL5, ARMC10, EBLN2, COX6B2, PLCB4, FST, PHACTR3, FRZB, HOXC4, CBX7, IL19, PGLYRP4, CST7, TNNC2, MEGF8, CD27, UCP2, NR1H3, ADAP1, TLR10, ZNF66, PLA2G2A, ZNF613, FCRL4, EPHX2, HIF3A, SH2D1A, USH2A, RCN1, NALF1, GFRA2, ADCY6, MYO16, CADM2, MCOLN2, SIRPG, PAPPA2, PGR, CLECL1, TECRL, GAPT, TCIM, CCDC190, VIT, C7, CLDN11, SPRR2G, HAPLN1, PKD1L3, CD4, ZNF570, GLI4, TBX18, IDO2, MUC5AC, POU5F1, KRT10, EREG, ZAP70, SIGLEC8, CRYGS, SYCP2, LTK, RRAD, NPTX1, SCN7A, CXCR4, PLAAT3, COLEC12, MEFV, PTGS1, LILRA4, KRT16, GVQW3, PPFIA2, IFFO2, ARHGAP25, SLFN13, TMEM243, TAP1, BMPER, MARCHF2, MT1E, GPR85, ZNF69, IL2RG, TICAM1, RAD9A, AIF1, AK1, TAF7L, STARD8, VSIG8, TBL1Y, PKIA, PIGF, NRN1, TXNRD3, TMEM178A, STAP1, TNNI1, TTYH3, CNEP1R1, GBP4, SELL, MSTN, ZMAT1, CD8A, CWH43, MEI1, DIRAS3, TYROBP, DERA, MMP13, HHEX, GTSF1, FBXO43, ATF5, KRT17, XIRP2, DES, CD84, PADI1, USP44, TMEM169, PPP3CC, C19orf81, OSGIN1, IQCN, CD5, ZNF595, SCN2B, ECD, TVP23C, ADAMDEC1, SLCO4C1, KLKB1, BMP3, NLRP1, CDK6, VAMP1, MYL3, ZNF578, PRR27, CSRP3, SMPX, CXCL13, SLC31A2, MCMDC2, ZNF573, KRT6B, DYNC2H1, PTHLH, XKR9, LAT2, LSS, PLK2, ADH1C, NEFL, IFNLR1, HLA-DMB, ESRRG, HAVCR2, C1QC, CCKAR, HDDC3, GALNT17, MEX3A, SLFN14, GMFG, APOE, KEL, CLN3, AVPR1A, GSDMC, RHOH, SLAMF8, CLEC2D, LMOD3, PATL2, CIITA, CLDN10, CXCL9, ALPL, LCP1, SMTN, CYP26B1, C11orf21, ZNF541, CDKL2, KRT2, SLC39A8, KCNB2, MYBPC1, TMSB4X, FGFBP3, PAX6, ZNF429, ITK, ARHGAP6, SERPINE1, C12orf60, ZNF682, FCRLA, BAIAP2L2, SERPINB4, LAIR1, FAM89A, MYEF2, CYP4X1, TMSB4Y, UTS2, SYNPO2L, ZNF253, NKX2-5, DDIT4, HCST, ASXL3, ARRB2, ZBTB47, ZFR2, RWDD3, HLA-DRA, KRT4, HEPHL1, XIRP1, LSAMP, TRAPPC3L, CHRM2, COL4A3, MYH1, ABCA2, CCDC141, SMOC1, POU2AF3, ADAM20, GSDME, TF, VCAM1, HMSD, RBFOX1, P3H1, SIM2, MYT1L, C16orf54, MYO3A, MUC19, FABP5, LRRC4, DNALI1, SPRR2F, ZNF227, PLAT, PHLDA2, MMP17, TMEM150C, PTGES2, CD52, BPIFC, KLHDC7B, SFI1, SRSF12, SLC1A2, SLC6A14, NFKBIA, PYGM, ENO3, OGG1, FHOD3, OLFML3, EOMES, SIX4, NIPSNAP3B, RASAL1, ITGBL1, SMC1B, ISL1, DEF6, PI3, HCAR3, BANK1, SERPINB3, IL22RA2, DSG4, STEAP4, CNGB1, P2RX5, KIF25, NLRP7, PAX1, RORB, MFAP5, ZNF469, KIF3C, FLT3LG, CDKN2A, SPATC1L, SCML4, ABHD1, CFAP47, CDKN2C, ZNF208, LGI1, TRPV2, GAS2, FAM219B, ARMC7, C2orf15, FBN2, TRABD2A, PEX39, CCT3, GRIP2, SOCS3, OR7C1, DNMT3B, CYP2C19, PIK3C2G, NFAM1, MPL, SERPINF1, FLRT3, SERPINB7, TFEC, ILDR2, CUX2, SLC1A1, KLK11, PTPN22, ECEL1, STAG3, EPOP, CCDC159, TNS4, NOL4, NEFH, GATA6, PABIR3, MTLN, KCNMB4, SLC26A7, ESR2, CCDC149, IGFBP6, PTGDR, CHI3L1, RASGEF1A, TUBB2A, PYCR3, PHKA2, TREM1, SERINC2, BTNL9, PPM1N, KRT19, KMO, IL12RB1, MORN1, GZMB, MAN2A2, P2RY10, USP51, CSKMT, KRTCAP2, PTPRT, KCNAB1, MAP3K19, RINL, SLC49A3, TDRD10, RSPO3, GALNT6, TMEM71, BTLA, ZNF540, ATP1A2, ZNF225, OSGEP, PCSK2, LST1, CP, GAD1, CARD11, GAB3, ZNF100, DCUN1D5, SYPL2, MARCO, HS3ST4, ACSBG1, CLEC1B, IRAG2, PRKAA2, LTB, KCNJ12, PCYOX1L, MSX2, PI16, CLNK, PLEKHG7, ZNF527, ZNF524, CD247, MLIP, ZNF620, ERC2, ZNF671, PLA2G4E, S100A7, CD80, ETFBKMT, CD6, SCN1A, PARD3B, RPTOR, AGBL2, CDHR3, SLC38A5, CXCR3, RBP5, RAET1L, CLGN, ALPK3, ZNF221, TSPAN1, KISS1R, RBM20, CNR1, MGP, GPR68, ANKRD33B, FAM216B, NRIP2, SLC22A14, ZC3H12C, IL20, COL19A1, KLF2, MED26, ZNF43, TNFSF14, FZD8, BMPR1B, RHEBL1, NPFFR1, TMC8, HPN, MGAT4C, HABP4, ALK, FGF14, MFSD2A, ZNF676, IRAK1BP1, FBXO36, LRRC34, RAP1GAP2, S100A9, AMY2B, TCAP, SLC4A10, ARR3, IRX6, NOD2, CELF4, LDB3, CASP14, HDX, PARP15, OR1I1, UCP3, RNFT2, TCERG1L, GJB6, CD8B2, SHANK2, PRB2, BRDT, SCN4B, ASCL4, GABRB1, DLK1, PRADC1, HEY1, UFSP1, ZFP92, SIGIRR, QTGAL, MYH2, TMEM121, ZNF583, CCDC180, KLHL31, GRIN2A, PTGIS, FOXA1, OTOGL, HHAT, MME, ZNF727, CIMAP3, ENPP5, SLC60A1, ZNF610, ZNF382, NCAM1, ZNF831, ATOH8, CYSLTR1, PAX5, FYB2, FHDC1, TNFRSF17, EDARADD, SLX4, TCTN1, TXNDC16, RASGRP3, LPCAT3, C1orf174, PLLP, THBD, C6orf163, SLC9A7, CR1, SIRPB1, CPA4, HLA-DQA1, MAN2B1, ITGB2, NAP1L2, GJB2, LCN2, ZNF90, ACTA1, NEXMIF, CMYA5, SIGLEC1, PLIN5, CDA, MED12L, PNMA1, ADRA2A, AIMP2, MS4A1, IKZF3, RGS20, IL36RN, PSTPIP1, HLA-DQB1, CASQ2, ADH1B, FOLR2, ZNF606, NEXN, CXCL11, AOAH, NKG7, SYNPO2, XKR4, AR, SEPTIN6, BNC1, DMGDH, KLK7, KCNIP2, DTX4, NR3C2, NTRK3, KLHL41, LILRB4, STXBP6, HOXA13, CBLN1, ZNF233, RORC, RASSF2, THAP8, CASQ1, SCIN, BATF, MAK, PCED1B, NEK10, LILRA2, DENND3, FMN2, ZNF571, ARHGAP45, LORICRIN, RBFOX3, INSYN2B, FCRL2, CCNH, LRRC72, APOBEC3F, PLCB2, NREP, WNT5B, HRC, KIRREL1, ASB5, ZNF460, ZNF559, DCAF15, PLEK, CHDH, MYL11, CALB2, POU3F1, TTC6, NBPF20, HLA-DQB2, FPGT-TNNI3K, AP4B1, TMEM273, SIM1, CAPS, NIBAN3, NRAP, FOXS1, SERPINI2, ZNF667, CCDC136, SV2B, U2AF1, FMO3, NHLH1, CERKL, ULBP2, IGSF10, CRTAM, SULT6B1, CCDC80, TENT5B, B3GALT5, SHROOM1, CHPT1, PTPRQ, HERPUD2, EPHB2, TTC4, CKM, CA2, ANXA2R, ADA2, DSEL, TNNC1, TNNI2, TESPA1, LRRIQ1, S100A12, LHFPL4, SCN9A, SLN, THEMIS, GMPR, SLAMF1, FDCSP, CDRT4, SIT1, FAM3D, GXYLT2, HLA-DRB5, FCRL1, SLC4A3, TMEM132B, EPGN, SPATA31H1, SLC2A9, FBP1, ACSM3, IL17RB, GABRB3, RFX5, TXNDC9, EPPK1, ZNF418, AAMDC, AREG, TRDN, NEFM, SMN2, CYP1B1, LRRC3, CCDC170, TPO, P2RY13, TFAP2C, KLHL33, PC, MUC16, CCDC28B, PLA2G2D, PRKAR1B, SPRED3, WASHC5, GPR65, SHCBP1L, CCR5, KLK10, CCR10, TMT1A, TXLNB, DSG1, ANKDD1A, SGCA, SASH3, TJP3, KCNB1, ANK1, BTK
Column: MCO2-7-e70582-s001.xlsx-S3-Unnamed_16

Genes (482): UQCRHL, MYT1L, ATF5, ZNF385B, GTF2I, IL36RN, FHDC1, FLNC, LGALS9B, MUC22, RNF150, IL16, KIAA1328, XKR9, SPAG7, SYCP2, ARG1, PGLYRP4, KRT81, SCML2, BTK, KCNAB1, ARK2C, SHANK2, FOSB, KRT23, PDZD7, NPR1, MUC16, ANO3, MME, SLC12A8, CAPS2, XRCC2, COL11A1, LIFR, KYNU, ORC1, ISLR2, WDR90, MELTF, ZNF583, ULBP2, MAGIX, IFNLR1, SLC28A3, SRGAP2C, TNFRSF9, LRRC4, XDH, PLEKHG4, IL6, MNX1, BCKDHA, CCDC136, ALDH3B2, CACNA2D3, LPCAT3, NCR1, CCDC142, DNAJC18, PSPH, MT1F, ZNF816, H2AC6, GPR83, FRMD3, DPP6, PAQR9, FNDC1, GAMT, P2RX5, SPTSSB, TMEM225, CR2, PLEKHS1, TMEM217, CBX7, NRN1, ABCG2, HOMER2, RNF152, DLG4, CCDC149, S100P, GABRB1, CAPNS2, H2AC11, PCSK2, NIPSNAP2, S100A12, NRIP2, NEFL, MLIP, USH2A, KCNJ5, RBM46, TPO, MEX3A, PNMA8B, NPNT, SOCS2, FAAH2, UTS2, ZNF284, HOXC13, SGCE, NABP2, SLC12A7, SMC1B, MUC19, ABI3BP, CASP5, ACKR3, DAAM2, VSTM4, IL17RB, MKRN3, MUC5AC, SORBS1, SCN1A, LRRC9, ARVCF, ANKRD16, TMEM45A, CCDC190, CYP1B1, SLC20A2, KRT16, TOGARAM2, FLG2, GSTM2, TRIM72, DNHD1, ATOH8, CYS1, EPHA4, METTL3, FOXL2NB, COL9A2, TNFRSF17, TEX261, MYO18B, SOX7, PITPNC1, TBX18, KRT10, BTC, NADSYN1, FGF10, CYP4F11, CPA4, PAPPA2, FABP4, S100A9, C6orf163, EYS, ZIC5, AIFM3, ATRNL1, PCED1B, SLCO2A1, GSDMC, ST8SIA3, KCNMB1, SLC17A8, SEMA4B, CYP2E1, SLC35B4, DONSON, FST, MMP10, H2AC14, BOP1, INMT, SDSL, PGR, DSEL, HCAR3, TPSB2, KPLCE, DMRTA2, LORICRIN, ARL8A, FBXL16, NTMT2, GAPDH, NPTXR, ENTREP1, TRIM49C, PSORS1C1, SP5, SAA2, HLA-DQA1, ARRB2, EML5, CENPI, SLC19A3, IL1A, MSX2, ABHD1, PDZRN3, APOC1, NKAPL, KRT75, RTP1, WTIP, CDKN2C, ZNF341, HLA-DRB5, TP53I13, STAP1, BPIFB1, TNFRSF11A, LHFPL4, ZBTB47, LCE2C, TMEM121, FOLR2, AZGP1, DTX3, ELOVL4, FBXL3, XKR4, MNS1, RASSF1, ZC3H12C, RNFT2, ALDH1B1, EGLN3, SULT1E1, DIRAS2, CASP14, IL1R2, WDR6, MGAM, PIGF, RGS17, KRT2, PLA2G6, ANKDD1A, ZNF90, CARMIL3, LTBP4, PLAT, ESRRG, PSPN, RSPH9, MYO18A, CHP2, ISL1, COL6A5, LENG8, POLN, CD302, CFAP20, CXCL5, RCE1, ZNF595, CORO1A, SCN9A, MSX1, OR4K17, DRICH1, PPAN, OCLN, BPIFB2, UPK1B, GATM, DYNC2H1, ALPK2, SSTR2, RXFP1, GALNT17, SMKR1, MTUS2, OR3A2, RGS3, FBXL19, USP44, TNFSF14, CLEC4D, AURKB, CDH5, SMOC1, CSPG4, PLPP6, GATA2, CNEP1R1, IL36G, HPN, S100A7, TXNDC11, ECT2L, COX6B2, THAP9, ADAMTS20, FABP5, ZNF726, CLN3, P2RY10, ADGRL3, RRP7A, SHLD3, RCL1, DNAJC17, UCP3, MAP3K14, GZMB, FGD5, CRYM, ZNF335, CSF3, EFCAB6, TXNDC16, ZNF713, NEFM, FBXO8, B9D2, MUC5B, ZNF254, DACT2, TRPM1, CXCL13, USP51, BPIFC, MMRN1, RPTOR, SIM2, GLIS1, DCUN1D5, VAV1, CYP19A1, ZNF578, PRADC1, KLHL15, LRRTM4, SMN2, AGBL2, ZSCAN31, KCNJ12, SV2C, C3orf62, DPM2, CCNI2, MAN2B1, TLR6, HACL2, RGS18, EN2, CA2, SERPINB7, STEAP4, GLI1, ZNF276, VSIG1, TCHHL1, TDRD10, ZNF613, PLIN5, CXCR4, ZNF286A, MPIG6B, SERPINB12, VPS11, C2orf42, MAP3K19, ZNF527, HES7, SRRM3, MAP3K15, RSPO3, SNX10, ZNF592, JAM3, ZNF233, CTSV, ADAD2, AR, CD36, ZNF772, ARHGAP9, FLT3LG, CHDH, MYO16, LRFN1, ST3GAL3, VSTM2A, TRAF4, ZNF559, TTC7A, GJB6, JADE3, FGFBP2, SUGCT, ZNF367, ZNF837, ICAM1, IGSF9, TMEM220, CCM2L, NDUFB3, MUC12, ESR2, LSMEM1, ARID5A, HBB, SLC1A1, NOL4, WDR47, ZNF541, NXPE1, NTAQ1, DIRAS3, CHRNA6, CHRM2, RANBP3L, RBFOX3, EGLN1, RFESD, ALPL, IQCC, FGF12, OR10H5, SGCZ, TIMM29, HNF1B, SLC25A29, SMTN, UFSP1, ZKSCAN4, STAG3, IRAK1BP1, C11orf21, ZG16B, CDC42EP5, PABPC3, KY, TPSAB1, ARHGAP6, KLC3, TRIM46, IL36B, WDR64, DNAJA4, NLRP1, CTPS2, ZNF606, MED12L, LGI2, MICA, APOBEC3F, GRB14, WNT10A, JOSD2, OXGR1, MTFR1, TMEM178B, KLHDC7B, NT5DC2, PTCHD1, ZNF573, SYNPO2, HHAT, LRP2, HBA2, LIG1, BCL9, ERCC1, TREM1, STXBP6, FGFBP3, BOLL, ATP2C2, LGALS9C, SOCS3, SLC6A14, TXNRD3, SDR9C7, MMP13, ADAM8, L1TD1
Column: MCO2-7-e70582-s001.xlsx-S3-Unnamed_24

Genes (1396): LCE2B, CD74, ZNF727, RPUSD1, ASAP2, TCP1, PADI1, RIPOR2, FAT1, SERHL2, SLC18A3, LEMD1, KLRG1, ADA2, SLFN14, MTBP, SPINT1, MLXIPL, ITK, USP6, SPI1, PADI4, PIK3R5, PRUNE2, NDUFS6, DRG1, FAM162B, TMEM213, NTNG1, RNASE1, POTEF, CHLSN, TRPC6, TNNI2, CD52, KLHL41, FAM13C, CD5, ZBTB22, G6PC1, CARD11, IL11RA, DHX34, DPF3, ATRN, C3orf52, ZNF135, SLC6A17, MEOX2, ANXA9, EMB, HJV, SMC1B, PDGFA, ZNF324, HSPA8, IL19, HMGXB4, CUEDC2, AP3B2, GAPT, HBB, MAP7D2, TNXB, GDF10, CHRNA5, MAP6, APBB1IP, PLAU, LIPA, TBX21, IER3, CHRM3, ZNF337, TSLP, PPIL3, NUP210, TSPAN8, OXGR1, SLC14A1, KIF19, TYMS, TDRD7, SELE, MMP9, TMEM106A, ST6GAL1, H2AC20, C12orf42, HBEGF, NR2E3, RBFOX1, ADH1B, RBM46, CCL19, TBKBP1, SLC6A20, C1QTNF6, THNSL2, SLC33A2, RASGRP2, DSG4, MYL2, KRTCAP2, GOLGA6L7, C3orf18, CLECL1, PYGB, ZNF717, CAMK1G, TCAP, ZNF626, TMEM150B, LAPTM5, SEPTIN6, EIF4EBP1, ADIPOQ, ARHGAP25, FOS, IDO2, CYS1, NLRC4, PRKAB1, ZNF385B, TNFSF4, TFPI2, CHRNA1, CPED1, HCN1, COL17A1, PADI2, HAND2, HOXC10, ARAP1, MAPK8IP2, KCNJ16, HCST, CYP2D7, POU6F1, CD19, MAMSTR, SIGLEC15, CCDC124, APOBEC3G, EFCAB7, MYH14, CHRNG, SLC25A51, IGLL5, NPAS1, TMEM63C, MON1A, COPZ2, SNAP91, OR4K2, PCDH19, THAP8, SKAP1, PLAAT4, STIL, CYTIP, CALU, FCRL1, KLHL13, SLC14A2, KRT16, ABCB1, MAGEB18, FCRLA, EFNB1, FOXO4, SUSD3, LLGL1, EVC2, RASSF1, SLC12A1, MACROD1, LY6K, CABP4, SLC36A3, CEP55, AP1G2, CCDC144A, ADGRL3, CCT5, IMP4, DHRS4L2, APOE, EIF4H, GRIN2D, PABPC5, BTBD10, CACNG4, F2RL3, KIAA1549, SCML2, OCIAD2, WNT7B, MRC2, INPP5A, TTC16, ZFP92, PLA2G7, TEF, CCDC38, NTRK3, ATP6V0A4, SLC22A14, JAML, BATF, CLNK, CLEC10A, ACTA1, HTD2, DLK1, ZNF76, MATK, TOR3A, C1orf141, SOWAHD, UGT8, PRKAR1B, ATP5MJ, ZGLP1, VENTX, CHI3L1, SULT1C2, CFP, MYO1H, RUNDC3B, SERPINI2, KRT6B, CD22, PKD1, RIBC2, NEDD4, POM121, PABPN1, KRT4, GLIPR2, SLC10A7, NLRP10, DPF1, RNF125, CD34, FAM107A, TTC24, B3GALT5, PLEKHG4, PLEKHO2, SYNE3, EOMES, MIS18A, PPP2R5D, ACTN2, THYN1, ANKRD33B, BTLA, MCM5, CNGB1, ITGA7, HCAR3, FRZB, TCN1, TICRR, FAM180B, PCYT2, MYOM2, PSMC3IP, FKBP1C, FBP1, ALOX12B, C15orf62, SPRR2B, SHC4, OR7C1, MS4A6A, AKR1B10, IGSF1, SCN8A, GNA14, ARHGAP39, KCNMB3, HLA-DMB, ZNF749, DUSP4, FJX1, NOVA1, DLGAP1, SCN1B, ASB11, SHANK2, AICDA, NKG7, IPCEF1, SLAMF1, APOBEC3H, L1CAM, ASPSCR1, CEACAM5, PCDHA4, MT-ND4, NEB, CEACAM7, RNF122, PPTC7, SLITRK2, AGAP9, OLFML3, SLC13A1, NDUFA13, CPA2, ELN, CD37, KRT10, LRRC45, FBXO27, C11orf21, PDE6G, CYP4X1, FLAD1, GMPS, TSPAN18, PPFIA2, NHLH1, LDB3, PRH2, TDRD5, TNFRSF11B, NEFH, YEATS4, GABRQ, GOLT1A, PSPH, JOSD2, CCR7, ZNF114, SLC27A5, SLC25A26, PYGO2, SIRPG, STK11, CBLN1, SPRR2G, FCGR1A, ARL5A, CLDN20, ST6GALNAC1, SNX20, CALR, CALML5, COL22A1, FPGT-TNNI3K, RIBC1, XRCC2, PLEKHD1, ANXA2R, SEMA3G, THBD, MATCAP2, CDH13, MT-ND4L, ZNF528, MRPL52, ZC3HAV1L, RAB3B, COX6A2, CLDN19, SIGLEC1, UNKL, AQP7, STC1, BCAS1, TNFSF10, NTAN1, CLIC1, DUOX2, USP18, ANO1, ACTL6A, PPP1R27, TBX15, EFNA4, VNN2, UPP1, REDIC1, STAC3, PRR12, KIAA1549L, TPRN, CAPN14, KRTDAP, KRT24, NCAPH, EGFR, FGR, KATNA1, EYA2, RAD51AP2, ATP12A, TPO, FH, ZDHHC1, MS4A1, ID1, SLAMF6, C16orf54, XAF1, ADAM15, KANSL3, SIRPB1, WASF3, SPP1, ITGA6, SPATS1, STAT4, PLEKHG4B, KLLN, IL1R2, CREBZF, LMOD3, PSMD14, SLC35E4, CR2, PIK3C2G, QTGAL, SMN2, TSPAN5, RPL41, PRR36, NTHL1, SLC35G5, ZNF541, IGSF6, FSIP1, ADAM30, GRID2, RIMS3, MROH9, TAF7L, MYBPC3, MMP17, TLR10, TTN, GDF15, TACR1, PRR19, FAM178B, UGT1A1, LRSAM1, ART4, PPP1R16B, LCE1B, CCL20, GAS2, C1QC, CLEC2D, WFDC12, H2AC14, AGAP4, SULT6B1, RPL15, HYPK, EEF1AKMT4, WDHD1, CBLC, SLC24A4, TRDN, C2orf15, GEM, CR1, BMF, TRABD2A, DEGS2, PDZK1, FHL1, SEZ6, ARID3B, SYT14, KLRG2, PRSS21, CD27, LPL, FAM3D, CHRDL2, ADAM23, M6PR, RSPH9, KIF6, NELL2, BOP1, NPW, MTMR8, RALGDS, DPEP2, FCRL2, SEPTIN4, TCL1A, ULBP2, VSIG2, NUDT8, HOXC13, EML5, PARP15, SQSTM1, PLAC9, UBAP1, SPINK2, XXYLT1, SACK1G, CNTNAP2, ESPN, CRIP2, HLA-DPB1, CLDN7, VPREB3, PKD1L3, RNF157, FGF10, CCRL2, HIRA, EEFSEC, RAD23A, PRSS48, S1PR5, RUBCNL, TMEM119, ZNF285, ST3GAL4, CATSPERG, NDUFV1, B4GALNT3, SYPL2, TNNC2, SLC25A1, MED24, DES, PLA2G2D, SMIM22, LTB, LAMC1, RAB38, MYF6, VGLL1, LCE3A, BEND4, MT-ND5, PYGM, MYL1, LYNX1, PRLR, MFAP4, MRGPRF, THBS4, CIT, ULK3, ATOH8, CTSV, EPCIP, GFUS, MACROH2A2, NECTIN4, CLSTN3, CERKL, NOP2, TGFB2, MSRA, ABCA10, ATP8A1, TP63, DEPDC1B, NR1H3, ASNSD1, FCHO1, NUDT18, MBD3, ADRA2A, TLR8, COX7A1, TMIGD1, SLC39A1, GFRA1, MB, BCL7B, CRISP3, ASIC1, KBTBD8, SERPINA10, SLC16A13, RDH16, C1orf105, TMPRSS5, NIBAN3, KRT86, TWF2, SRPK3, RASAL3, GIMAP1, PTPRK, SLC5A8, ZG16B, PSMC3, TAL1, BLOC1S2, RS1, ZNF680, FKBP4, SMPX, CDON, PRKCQ, FIBP, C19orf38, PKD1L2, PPFIA1, SMIM29, DOK2, CD6, CDO1, MROH7, FCRL4, IL23R, APCDD1L, PTCH2, PPM1M, GIMAP5, SLC25A10, CIB2, MTUS2, STMN2, GOLGA8N, TACR2, MUC12, CSPG4, SASH3, CD1C, GIMAP7, NBPF14, NFAM1, PSMC1, FBXL13, SLN, ABCA2, CD320, APEX1, XIRP1, CRACR2B, PPP1R1C, SLC10A6, UTS2, PPP2R5B, FOXB1, PLAAT3, CRTAM, ZNF408, MVB12B, ZNF880, ATP9A, C7, RIOX1, FXYD3, MYLK3, BMP2, CEACAM21, KIF21B, FOSB, MUC21, IMPDH2, FCRL3, CCL18, SPRED3, CDCA7L, PLCXD3, C1QTNF2, PCLO, MYBPC1, FBXL18, STAB1, CBFA2T3, GIMAP4, LOC102724594, MRPL12, CDH22, AMTN, CCDC192, PTGES2, BRS3, LAMA3, FAM131A, CCDC152, AKNA, AK1, PSTPIP1, ZNF69, CCR5, KLHL4, SLC23A3, CPXM2, TMSB4Y, BRDT, GABRE, SHISA8, CTXN1, SERPINE1, CRABP1, FOXQ1, TMPRSS11B, MYOM1, P2RY14, APPL2, TRAPPC5, CRYM, AGPAT1, ITGB2, TREM2, MMP28, ADAMTSL1, SRSF5, ETV4, OR8B3, EIF3G, RCE1, GZMM, CDCA7, PDZRN4, ENAM, MEI1, ZNF14, DNAH17, CD3E, HPS3, ARHGEF17, STARD8, OR52P1, DUSP5, MYH2, SNX22, GMFG, GLYATL2, LCE1C, KLHL11, HSPB2, HDC, CD40LG, TMEM233, TIPE2, TESPA1, CTNNA2, NR2F2, PRPF4, DPM2, ADAM29, TYROBP, BMP3, TMPRSS2, LINC02798, GRPEL1, HGH1, MARCHF3, RAB41, LILRB2, ABCC10, OTOP3, HR, CA3, ZNF583, FOLR2, SCGB2A2, OSMR, KLHL25, GRID1, VNN1, DNAJC9, MFAP3L, FCER1G, H1-3, CSF3, PLEKHO1, MESP1, ESM1, H2BC4, EGR2, CENPF, FGFR2, KCNMB4, AKAP6, EVI2B, PCDH7, TMEM14A, TICAM1, NR1D2, SLC9C1, PKD2L1, MAL, ZKSCAN3, HSPB7, FBLN7, DUSP26, RPTOR, NPR1, SLC10A1, NEK10, KLK10, SMCO4, EDA2R, KIF1A, SH2D1A, MEIS3, HHAT, NDRG2, UBE2S, MT-CO3, TPX2, LAMB3, C1orf226, DENND1C, HRC, GRIK3, GPR137, H1-4, C16orf89, CASQ1, THAP10, WRAP73, LAMC2, CCL8, FAM111B, CD247, MUC5AC, NR2F1, HLA-DPA1, PTPRZ1, PPP5C, ENPP3, ARHGAP45, SORBS2, H2BC14, SH2D1B, TLR4, ABCC1, CST4, CCDC80, ANXA8, ACOX2, JMJD4, IFFO1, AQP1, ADCK5, TEX14, SGCA, GABRB1, CAPN11, BCAS3, MT1M, NBPF15, ELFN1, CFAP299, BASP1, NAV1, PSCA, STAP1, AKR7L, PAX5, ARVCF, VGLL4, BPIFC, RYR1, S100Z, GYPC, MT1G, ANKLE1, ST18, PRND, HS3ST2, PIH1D2, RORC, PAFAH1B3, ADGRD2, FKBP8, PPIP5K1, NIFK, MS4A4A, CD4, FDPS, CAP1, VRK2, SPDYE5, PROC, LST1, TRAPPC10, SMYD5, NOVA2, GNE, ZNF85, DLX6, COX20, ARHGEF10L, SLC5A12, IGF2BP2, STON2, MED15, CYP27A1, GPR39, SPRR3, GPR158, FETUB, NLGN3, GRHL2, RGS13, DIO3, TNNT3, ECSIT, SIGLEC8, CXCR3, SHISAL1, TPTE2, FLNC, SPATA32, MAPKBP1, RCC2, NUBP2, CTSW, MVD, DDO, MYH15, TREML2, C19orf44, TFE3, C21orf58, CKMT1A, LAIR1, GPM6A, ARSL, CD300LG, GPBAR1, FITM1, CAMK2B, PPFIA3, MYL11, DCDC2, ZFP41, ZSCAN32, ZNF214, FCN1, KRT14, RRP12, TLCD3B, KRT75, GPX2, CCR10, CD1E, DCLK1, NEURL1, RERG, CNN2, TESC, EDN2, GSG1, ARSI, DNAH5, CCN1, HTRA4, GDF5, TBX1, GRIN3A, FAM124B, CXCL9, ADARB2, HOXC8, SLC37A4, GPT, CAPS, ZNF569, KCNS3, MORC2, ZDHHC4, USH1G, TRMT1, CETP, MYC, LGALS2, PNLIP, DSG2, TMEM186, ZNF582, MFNG, SLC27A4, ALOX15B, GPSM3, IL10RA, MSMB, GJA4, CLASRP, DFFA, TERT, TMEM273, FNDC10, ADSS1, AGR2, HEATR1, MT-ATP6, ATG16L2, FLG2, PRAME, SCN2A, EBF2, ZNF763, DNMT3B, CELF2, SOD3, TXLNB, SMIM10L2B, ENPP4, COL14A1, PLEKHG7, MYZAP, ZNF598, TMEM59L, TNFRSF13C, RASSF2, H2AC4, TMEM219, ITGA3, CCL21, ARHGAP9, SLCO1A2, B4GALNT1, SH3BP5L, H1-5, KRT17, CDCP1, KCNK10, CST1, P4HA2, GDF7, ITPR3, SV2B, ATXN7L3, ZNF831, BBS7, GRAP2, CILP2, MMP15, ERI3, DCAF8, PMEL, SRSF9, PROSER3, GRIP2, MAP10, CSN1S1, SCN2B, HOXC6, BCAM, SLC16A5, SENP5, HOXD10, STK32A, MYH8, EN1, DHH, MGP, OSCAR, LHFPL1, EEF1D, CCN5, CYP2C9, VSIG4, SELL, VSIG8, SLC16A9, ISG20, OR2C3, XIRP2, CST7, CD8A, BPIFB1, CD28, WBP1, BAIAP2L2, TBC1D10C, ATP1A2, MPPED2, SLC25A23, SCNN1B, C16orf86, PLA2G10, MYD88, POLQ, TMEM203, RTN4RL1, ABHD17C, MGMT, GDA, H2BC7, F12, RGL4, TNFSF13B, ANKRD1, TMEFF2, CD1D, SMKR1, CYP4F3, ATP6V0B, PNOC, TMA7, VWA5A, RGN, CYTH4, GNG7, PNISR, REEP4, XRCC3, ATP2A1, EPCAM, GSR, GSTM2, TRIM72, KIF18A, H4C9, PDK4, ANKRD33, TACSTD2, SYNPO2L, IL2RG, ZC3H12D, MRPS17, SYP, TRPV2, OR3A2, ARHGAP24, IL34, ABCB4, TUBB2B, TPD52L2, HAVCR2, RYR2, LILRB4, DOCK1, CDK5RAP3, CILP, IDUA, PRMT2IP, PTPRC, MANEAL, KISS1R, UBE3C, USF1, PEMT, KCNJ5, PKIA, LRP2, HNRNPAB, NICOL1, XKRX, DOK6, CFAP47, WDFY4, IFT56, MRPL37, FCAMR, UBE2M, OPN4, MYOZ1, SCN7A, GGTA1, TUBA8, SLC8A3, ZNF575, POPDC2, PRB1, OR4E2, CD84, FST, SDK2, DMP1, CXCL11, EPHA5, KLHL35, NT5M, CD163, CREB3L4, SPRR4, RHOH, PRKCB, TNFRSF13B, NRAP, PLEKHH1, IGF1, ZNF683, KLRF1, TDRD10, RAI1, H4C3, CRNN, GLDC, APRT, TUBGCP6, FAM89A, CHIT1, STMND1, OPRPN, CSKMT, SHISA6, POM121C, TMEM176B, GRM1, CHST13, RARA, PCDHGA5, SYCE1L, EIF6, CPEB1, MUC4, PLXND1, MMP7, RUVBL1, CYP19A1, SCML4, SF3B4, IMPG2, SIT1, CD70, DSG1, MYBPH, SLC7A11, SRM, C1orf54, SH2B1, MAGEA4, GJA5, CCDC87, C1orf216, BSN, C12orf56, ECT2, GGT7, DPT, N4BP2L1, POLR3GL, CLDN11, DDIT4L, CKMT1B, SLC25A29, NFE2L3, HOXB5, PTGFR, COTL1, TSPAN7, BCCIP, C10orf143, LMF2, PXDN, CAPN7, ADCY6, C8orf33, HYDIN, TNFRSF17, SAMD1, ANLN, EBF4, WNT4, RNF187, GCNT3, TRMT61B, HOXC9, GTSF1, SLC43A1, BANK1, FAM78A, LRRC72, ZNF804A, TMC7, FZD2, BTK, SEC13, FOXN1, NPNT, NCF4, MBOAT7, LRRC37A2, AP2S1, NPDC1, LHX2, PPP1R1A, AMER2, TAF2, IL1RN, AARD, ZNF671, LMOD2, QTRT1, PNMA2, ZMYND15, CYCS, TMEM71, JAK3, ADAMTSL2, DOK1, PRICKLE3, AP4M1, IDO1, APOC1, WNT3A, IPPK, P2RX5, SLCO2B1, SPINT2, INO80E, CXCL12, SLC4A3, HAS2, SEPTIN3, HBP1, ZNF512B, DSC1, PRSS22, ZNF540, SPOCK1, TMEM178B, TFAP2B, PTPRU, NPFFR1, GLI4, KMO, TONSL, EFHB, PDLIM2, CYBB, SDK1, COL23A1, NIPSNAP3B, R3HDM4, HAMP, CCN3, DHCR7, STX1B, IL17C, INAFM1, MINK1, FOXE1, CIMAP3, FER1L6, SMG7, TRIM31, ZNF726, WDR13, CXCR4, CSF1, CHST3, MYO1F, NR4A1, VDAC1, ATP6V0E2, KLC3, MCM7, HIF3A, SMIM31, HEPHL1, CNGA1, COL7A1, PDPN, KCNAB2, HOXD11, TRRAP, RASD2, LY86, TPI1, POLN, ZNF367, TSPAN32, PI16, PLA2G3, GPD1, PPP1R15B, ZBTB16, KIAA1755, RBP5, DUS2, SETD1A, FAAP100, HOXB13, UGT2A1, UBB, NUDT22, LCE3D, ZNF428, MMP20, RAMP2, LGI1, ASB2, NRG2, ENO3, CCNP, SPDL1, THEMIS2, MYH1
Column: MCO2-7-e70582-s001.xlsx-S4-Table_S4_DEG_of_multiple_comparison_in_RD

Paper: PMC12802090 (part 1 of 2)
